Gene lists read by software from the paper's tables and supplementary files (Rummagene). Names were converted to human gene symbols, whatever the organism studied; row order is not kept.

Genes (1574): TMEM106C DGCR2 ACBD6 ARHGEF40 RFNG GAST PTBP2 SFSWAP CEMP1 CHADL PTK6 MMP21 GNL3 SPRED2 SIRT3 BOLA1 TET2 CLCN6 ZNF618 RPS20 COBLL1 ADRA1D PRG2 TAS2R50 AHCY GZMM SPG11 CPEB3 PALM2AKAP2 FAM120C NIPSNAP1 PMPCA RHOH GFOD1 CBX8 OR2H2 SIKE1 NOP53 LYZL1 RPL19 GPSM3 OPRL1 VEGFB CSTPP1 FKBP8 CARNMT1 ANKHD1 ZNF337 XPA ZNF692 DNAH8 HOXD9 MYOG FBRSL1 LARS1 FGFR4 PFDN6 PURB POLR2J2 SHISAL1 SCLY CNTLN THOC1 NCOR1 IGFBP2 RENBP CDC42BPA NPR2 SOX21 EPHX2 MAPRE3 GNRH2 AFMID GFI1 IL23A KRT14 SMAD7 MUC1 USP43 CYSLTR2 SOD1 ADAMTS7 MBNL1 GRIK5 AGAP9 CACNG5 SELENOV CDC42 AMOTL2 NUDCD2 DMKN ZNF605 DCP1A HLA-DQA1 NR2C1 FPGS USP48 BLTP3B ZNF445 KLRB1 ANKHD1-EIF4EBP3 CEP85L METAP1D PXMP2 FOXS1 GJA9 CCL19 CIMAP1D RHBG BCLAF1 CHCHD6 TSSK3 CEP164 PRKAG3 MAT2A LRTOMT ZNF625 MUC16 ATF7IP DST ALDH5A1 FYB2 AHDC1 TSEN2 FBXL4 GNPNAT1 INKA1 FOXN2 TAF1 AMER1 MDM2 SLC25A21 RPUSD2 RAB27B ZNF573 FTSJ3 ZNF530 TELO2 RPLP2 CENPV MFHAS1 CCIN WDR5 CCR10 SYP CYP4A11 GPAT2 ZAP70 PRRT2 STXBP4 RPL10 MRPS24 LMAN1 POMT1 C5orf58 LRRC63 BANK1 GALNT4 CETN1 KIF25 POMZP3 CTNNBIP1 SULT1B1 TAS2R31 SP140L SLC17A7 RPS13 PRH1 RLN1 CA14 MRNIP POU6F2 ATP2A3 CBX7 ZNF552 HCFC1R1 MAB21L2 ELN RUBCN THSD4 GBP5 VPS37B ZNF3 ATP6V1E2 RBL2 TGOLN2 DDIT4L TMPRSS5 ACOT11 CORT ZXDC JRK BAIAP2L1 TSPO SLC6A4 EIF5 RPL13 HNRNPA3 CDKAL1 OSR2 CYP2C19 STK3 PIP4K2A LAX1 HNRNPL ABCB5 PPP1R35 IMPDH2 DCST2 TBX19 CELA2A CEACAM19 CALML4 EPHB4 NRP1 BEGAIN ECSIT MIER1 SYNPO SDHAF4 MASTL STX16 IZUMO1 ENTHD1 AGO1 SLX4IP CDNF ARMH1 GSTM3 CATSPER2 FXR1 BTBD16 HBM GRIN3A ACCS ZNF440 TGM4 CDC50A TIMM21 ZNF121 ZZEF1 LATS1 ZNF182 CCDC144A PPP6R1 ROM1 HEPN1 OCIAD2 MICU3 PCDHB13 PCNT SPDYE1 SUN1 DSC2 LRRC56 ATP4A GPR171 RPL6 APOL5 FXN ALDH7A1 CTSE NR5A2 ERC1 ZBTB47 DDB2 HOXA2 TOMM7 SH3BP5L RPL13A MRI1 MTMR4 STX6 SPIN3 FAXDC2 MYBL1 ACTL7A HEBP2 COX7C ALOX5AP RNF112 RAMP1 MRPL53 PRAMEF1 RPL27 ZNF696 KRT1 DORIP1 ZNF525 MYRF SP1 ZDHHC11 NADK2 ABCD4 SLC39A7 GSTT4 TMEM191B MSX1 HBA2 SOX15 RUSF1 RANBP3L PRKACA FN3K BCL11B PPP1R3D SLC15A1 TNRC18 FRMD1 XIRP2 ANKRD23 JCHAIN CREB3L4 ZNF841 TBL1Y BICRAL LRFN5 GPRC5C TST SMARCA2 SS18L1 EIF4EBP2 SHD EPM2A UBXN6 CDH15 VMA21 KAT6B EPS8L2 GPR68 IMP4 GABRA1 CRTC2 MTMR3 ATP5PO PTEN EWSR1 MCFD2 RAB29 TMEM150C KCNH1 WAS SURF2 IL27 PNPLA5 AGR3 CPT1A PRKCZ N4BP2 HSBP1L1 HELZ2 CFAP70 UBA5 SKIL FBRS S100A5 BRSK2 ERLIN2 ZMYND11 NEIL1 PGM5 MNT CXorf65 SV2B JHY IGF2BP3 BOD1L1 CCT6B HAPLN2 LHFPL3 ACAA2 SMIM11 EP300 IFI27L2 AGO3 PRKCG DMRT1 PLA2G2E EBF2 SF1 SGSM2 ST3GAL5 ZKSCAN8 TNPO2 LIMD1 RASAL3 ZC3H7A MECP2 CFAP69 MEFV PPL ZCCHC8 RPL5 PPP3CB IFT88 CORO2B SPEF1 GRK2 CHI3L2 YBEY TMEM8B DAB1 BCL11A WNT10B SLC26A1 DTWD2 KCNAB3 MYO7A IGSF1 MAP3K20 KMT2E GGN RPA3 METTL25 RPS9 SLC6A17 IGFLR1 SLC2A1 GPT SEPTIN12 PPWD1 SH3PXD2A OR5L2 PNPLA7 PC ANKLE1 GSTM5 TEX101 MACF1 DDR2 FAM149A ACADSB PRSS36 SLC36A4 AHNAK KLF16 INSRR NEURL1 ALG13 CSNK1G2 IDO2 C10orf90 UFL1 SLC34A3 KIR3DL3 CEACAM1 GFAP WDR27 ST13 OTOS NCK2 RCAN2 NENF C1orf56 SPOCK2 TCN1 SRPK3 RTTN NPHS2 KCNJ13 SIGLEC11 RNF130 IMPA1 CD46 SLC38A11 PCIF1 ABHD16B RPS8 ACAD10 BCAS4 RBBP6 SFXN4 CDC14B AFAP1L2 GSTM1 IL17D TIMELESS BCAM CACNG6 C8orf34 LYPD5 MAST1 COL28A1 CHRAC1 FRA10AC1 ATP5ME SPESP1 SAXO6 GDF1 URI1 MED28 PTPRZ1 RAB7A KLK15 TCEA3 IYD QSER1 TMEM219 ZFAND2B USP54 TRAF3IP3 MIOS IFNA4 APBB2 USF2 SLC25A25 ANGPT4 CNTNAP5 ABAT OR1D2 SALL4 HSF4 RBM33 MTAP RBM15 BIRC7 C9orf85 OCM2 SERPINA3 SLC16A4 KMT2A DNAH14 SLC22A25 HBD ROPN1 UBASH3A ARL6IP4 ETFB SPATA1 ICAM4 GRB10 TMEM176A SCGB3A1 GH1 CTPS2 LSM7 ERCC2 ARFGEF1 HNRNPA0 KRABD3 PCDHB12 ACIN1 IDNK FERMT2 NFIA HDGF OVOL2 TBC1D9B PCDHGA7 CACTIN PCDHGB7 LYPLAL1 NONO TFF1 MRPL11 PMEL SNRPC ARSF RNPC3 TBXT ICAM5 PI3 THRAP3 SLC27A5 MICAL3 IPO7 ANGEL2 ZAN ADAMTSL3 PDIA5 PARP15 ZNF221 ZNF675 TEKT2 FOSL1 ZNF418 ZFPM1 ZC3H11A CWC25 OR10A2 SNCB IRX5 FARP1 MFN1 SNAPC4 GAMT SLC46A1 CSPP1 TDRD1 SORD LUC7L SLC9A7 CWC15 TRIM74 KCNH8 MPZ AKAP4 MYCBPAP MRPL48 FMO5 RAB40B GOLIM4 MRPS18B ZC3H6 LPA KIAA1143 KRTAP4-11 HMGB1 PIP4K2B FAH PEX14 STXBP6 UBE2V1 RPA4 POU6F1 PELP1 WDR59 RPS27A PCK1 SLFN5 CEP104 NMUR2 PIAS2 TNK2 RNF126 PHF2 ZNF483 DMD TLR6 DUSP26 EXOC7 ZNF511 PHIP MAP3K4 ZNF429 RNF215 TYW3 TPD52 RBM28 ZCCHC4 STX4 RAB24 RBSN PDLIM2 CD8A VCPIP1 NBPF9 CDK13 PPP2R2B EPAS1 GTF2IRD2 SLC27A1 PPARA NME3 RPL36A CTNND1 EIF3L SH3GL3 CEP95 TLE1 TAS2R14 LIX1L H1-7 CYSLTR1 PDE10A SHOX HSCB GOLGA8F S100A2 CRTAM TMEM120A MBLAC2 MYL6B RPL14 SMDT1 JRKL PCDHGA3 SIRT5 CDC42BPB REST EMG1 ZFYVE19 RGPD5 CMYA5 R3HDML GPRIN3 MYH10 ZNF141 HPS4 COX14 SLC5A4 PACSIN3 SP140 CLRN3 CCDC191 HYAL4 KDM5D IFT54 CCDC78 ZNF33B HAND1 PHGDH CREG2 CCNB1IP1 TGFBR1 SDR39U1 EIF4B PLAAT3 CBFA2T3 OTUD7A NHERF2 WASL ZBTB37 RPS27 TPO CREB3L2 RBMS2 LAG3 TEF CCDC97 POM121L12 HSD17B11 CHP1 GCDH FUBP3 CDH2 ZBED2 FOXO4 CDV3 CRLF2 ZCCHC17 CPA4 TFF2 POU3F1 LCK PCED1B NUDT21 TPTE AQP10 MCRIP2 ADH6 ABCB6 DDX17 TBC1D32 MLLT10 ILRUN TXNDC15 RDH8 BICDL2 HECTD1 MRPL49 ZNF385B XYLB CEP120 FGFR3 RGPD1 DNAJC30 NPRL3 ARHGAP44 PYROXD2 SH3BGRL2 TOP1MT IPO5 MCC BTNL3 CDKN1C PRKCA BPIFC PTPRCAP DPEP3 LMTK1 ABHD1 MST1R CD79A OSCP1 KLC3 PBLD GJC2 CCNI PHAX ZNF577 KRT10 CCNB3 ZNF480 RPS6 LSM14B SEPTIN11 PDLIM4 RNF157 MEF2A SRCAP PCDHA8 IGFBP5 MDFI CD302 OTUD7B GIMAP1 NIM1K ZNF100 TNRC6A RAVER1 CBR4 RAB2B SYT5 PLCXD2 GPATCH11 REV1 RHAG ANP32B MRPS9 LAS1L NR1H3 F5 NUCKS1 CELF1 GSTM2 SCN9A OR2B2 HRG CIP2A AR LGALS13 NDUFAF7 PCDHGB1 SEPTIN9 AK9 RPLP1 RPS25 IL20RA ABCC2 PPP1R16B PCDHGB3 XK TMEM143 RETNLB OSBP AHCYL2 PPP1R8 CARF OTX1 EFNA1 ZNG1F CD28 DYNLL2 MTF2 ZSWIM5 ACKR1 AFF1 NAPEPLD MDC1 LBR TMEM107 CUL9 MAGOH GPBAR1 CEP63 ERLN LY6G5B POTEB CISD3 SORBS1 ARGLU1 PHF14 RPL11 CHRNB2 DPH6 APOF NEURL2 LIN54 FRMPD1 TBC1D10C CD86 TTLL7 TDRD9 DDAH2 WDR38 CHIA MRPL30 OR2T5 RBPMS2 MUC3A OXNAD1 SH2D2A AKR1C4 NPTN CHEK1 ARL14 HLTF TSPYL1 ACAP1 IL18RAP PLEKHS1 HOXA5 SRRM2 NDST1 HEMK2 IGSF22 WNT3 CDC42EP2 VASN FAM117A MTURN WDR36 GGT7 WDR91 SAMD11 SIVA1 HBA1 IQCB1 HERC2 LRRC37B TRPM5 LGALS8 EEF1A1 EXOC3 ERICH1 FAM162A TPCN1 ZNF283 DTX3 SELENOH ELF2 TIMM9 FAM20B NSUN7 RPS29 DNM1 C2orf66 ZNF34 USP34 USP28 PARP2 GPANK1 ATP1B2 MIOX CIITA UGGT1 NAALADL1 NUP54 TIA1 MRPL16 HS2ST1 MAP4K4 DYNLRB2 BRAF PALS1 MUC6 PDPR NCR3 ATAD1 MOGAT1 TOP6BL RPS14 SPAG8 MTERF4 SLC35E2B CHRM5 ARHGAP6 OGDHL IL36R PNPO ZNF772 DLGAP2 LIME1 RPS6KA2 MAP2K4 CDHR1 PAGE5 VARS1 SUPT20H MRPL33 ANKRD36B CHD1 PCDHGA2 TMTC1 TBC1D13 RPL32 TRIM5 HERC3 TCP10L PMF1 TMEM63B AXL OR10G8 GDAP1 SCARA3 CFAP410 SLC16A5 SWI5 UBE2NL SNF8 CPSF6 INTS4 MKKS LIN7C KLHDC7A INVS COA3 PAFAH1B3 POLR1A LDHC PTER FRMD4B KDF1 FNBP1L GRIN2B ACVR2B TNXB STH UQCRQ ASH1L ANXA2R ORMDL3 MTFR1L APOC1 PEAK1 IQSEC1 ASGR1 MAF HOGA1 SKI CYP2A13 FYN PDE3B ZCWPW1 BROX ATF6B KRTAP19-1 TSPAN8 RAB33B PTPN14 ZNF248 POGZ NUP205 TAFA4 ITGB1BP2 PALMD HP1BP3 ZNF844 SDR16C5 KLHL11 TTL ASPA SH2D4A PIM2 DDI2 DIP2B PRX VPS18 GABPA BACE1 LGALS2 CFL2 SPATA22 APOBEC3H SLC44A4 PCDHB7 PLD6 ZNF69 CFAP36 SPATA25 GRIA1 C3orf18 THOP1 RIPK1 NF1 CEACAM7 TNS1 TRIL GKN2 ACOX1 SLC25A32 TOMM20L EPN2 TLCD3B CCNO STK16 TOB1 SHC3 STK40 CCR3 TRIM72 NCAN LMO2 RPL34 SYT17 LSM14A HAP1 SFTA2 FZD10 KIRREL2 RPL37A CEP57L1 DEAF1 GSTO2 ZNF133 CRACR2A PLA2G4F CDRT4 CACNB3 RASSF7 GGA2 S100A7 NOB1 CHST8 CREBBP IGF2BP1 DFFB ZNF814 MUSTN1 CD3G NPFFR2 TIGIT PON3 CDK9 ABL1 ADAMTSL1 DIPK1C YPEL1 PAM16 CDH26 CACNG1 PCP4 AGR2 ZNF354C BTBD9 JMJD1C FAM3D TBC1D8 TMC5 CD27 RPL27A EGFL8 AKAP1 UQCRB LCE4A INPP5E A2ML1 AFDN SOS1 CXCL16 DGKD MYO9B LRRN4 ZNF615 HDLBP R3HDM2 AK4 KANSL1 PBX2 CASKIN1 ZNF394 APP OPLAH VGF TAS2R13 MS4A1 SHLD2 MAGEE1 SACK1F NEUROD2 UBE3A CLC RPL37 ZC3H3 CEACAM6 TRIM44 ESF1 GRIA4 TSLIG1 TBC1D3F LRP5 RGPD2 FBP1 ABCG2 FRMD3 RAB3GAP2 SLC60A2 RAI1 STYX SF3B3 TNNC1 CC2D2B PTGR3 RHPN1 TAF9B OGT POTEG ZNF620 PAX9 MFNG ALX3 NOL6 GJD3 ZNF528 TRIM46 ATP8B2 KCNC4 PRSS38 TTBK2 VPS51 GOPC ZBTB44 RPL36AL PAGE2 SH3BP2 NOXA1 TRAT1 ZNF148 GYG2 GSC TRIM73 ABLIM1 NOL7 SEPTIN10 RSL1D1 DLG4 ZBP1 DPY19L4 MTSS2 TNFRSF14 ELP5 CFAP44 RBP4 TCF7L1 GPRASP1 CYB5D1 ARID5A HNRNPM FOXH1 MORN1 HLA-DOB IFT172 SOX18 KCNIP3 RAB12 TMEM139 KIAA1614 PHF8 ANKRD42 TAF15 INSR KLC4 MAST4 LLGL1 GNG7 SH2D1A CLPP ANKRD65 SLC7A10 TNNT2 FAM204A RCC1 CXCR6 CYP26A1 CDS1 IAH1 LYRM9 CCDC142 ADAT2 NFX1 CLCNKB BRI3 GPR176 EPHX4 ZBTB4 NR2C2 GPR162 UQCC3 C19orf44 ZDHHC17 IREB2 NKX2-8 ZNF101 ACAP3 CNTFR PRSS12 CCDC150 DUOX2 NRDE2 RALGPS2 NAGS NLRC3 STK4 SLC25A16 PRR12 TMEM190 COX20 PRDM10 RBM25 KDM2A MEI1 SPRR4 ZBTB40 ANKAR CYTL1 FCHSD1 PPP1R3B CELSR1 SMPDL3B ELK4 HNRNPUL2 PEBP1 SGPP1 ZNF92 LURAP1 GIGYF1 BTBD18 DENND6A HNRNPU EIF2S3 UTP23 CST6 IQGAP2 ZNF331 IPCEF1 HBB ETV4 SPN GHRH EZH1 ZNF157 KRT76 ZNF594 MYO3A UNC45B HOXB13 PSIP1 GALK2 DNAJC6 ANG CCL28 ZDHHC22 STX1B FAM24B LCOR COMMD1 HOMER3 ATAD3C RARB CD2 MCCC1 DHFR2 PFDN5 DNMT3B TMEM125 KCNQ4 TSEN54 TSPOAP1 RASL10B PLIN5 TBC1D3B BEST2 APOH HNRNPK MAGEA6 PPP1R16A SLC7A5 KRT33B KCNQ3 ADPRH SP4 FBL HBG1 SPRY3 SLC12A6 GIMAP4 YWHAE NKTR EIF3D IMPG2 GSTM4 RNASE3 CORO6 POLR3GL CCDC181 CDK3 RHPN2 NUDT12 UBE2O SNTB1 RPL30 OR1F1 ZNF417 RNF128 SOFU1 GPR149 ZNF33A MSH3 MAPK9 CEP290 GCHFR SLC25A37 CNOT1 ZNF292 ZNF740 LDHD SNRPN ANKS3 SLC23A1 ACBD5 GCAT KIF13A TRAM2 PCP2 SLC2A4RG MCRIP1 MLLT1 ACVR1C TTPA TRABD2B FAM221A LHFPL4 LBH CD3D MAU2 MYCBP2 CPT1C RPS17 SLC3A1 KCNK12 IL7R XCR1 PTPN3 PLEKHB1 NUPR1 PHKA1 LRRTM4 CTLA4 CPT1B GPR78 GLYCTK UPK2 UMPS TRIM4 DUSP15 LRP4 UNC13D PCF11 ZNF780B DIAPH2 PTPRS SPRR3 SLC16A12 RAP1GAP PROZ ZCCHC14 THAP5 SETDB2 OTUD6A ZSWIM8 PHLDB2 SPNS3 ST6GALNAC5 SLC25A22 SPDYE2 LIN28A UNK ST6GAL1 GRIA2 GALT PIGL FABP6 KRTAP8-1 C17orf67 ABCB7 YME1L1 LCE1E PRP4K GTPBP6 NKX3-2 NPVF TMA7 ARMCX5 D2HGDH PVRIG NFIB KMT5A ENTR1 MSI1 VCF2 ZNF703 H4C3 TEKT5 LZIC PRKAG2 BLTP1 KDM4A GUSB SMLR1 HMHB1 BRIP1 DYNC2I2 SPAG16 PLD1 GLB1L2 KCTD7 ZNF7 IGH NPEPPS RPS19 HUWE1 EDEM1 THEM5 PNISR TESC SPTBN1 CMTM1 NOP58 INSM1 ZNF680 RAB37 CMBL MDM4 GCC2 PDP2 NACA NFATC2 ANKRD28 LRRC36 GABRA2 SERPINA1 RPL21 RBM4 CYP4X1 ARIH1 RBMY1A1 KCNC3 SSTR1 KANSL1L GAL3ST2 ZNF839 RASGRP1 DRC4 GTPBP3 ZNF550 LTB4R2 AGXT2 POLR2J GBP6 FGG RGPD6 KLHL3 SAT2 PMP2 RASGEF1A EPS8 TLK2 ZRANB2 PTPRN TAB3 ITCH MYLK2 CASP2 MRPL55 CLMB AOC2 CCDC7 ZNF346 TNRC6C ALDH3A2 NET1 TCF25 AGER CDK5R2 YWHAG SFXN1 PTPRD PDE4A MRGPRE PANX2 KDM4D RPL7 GPR75
Column: NIHMS77125-supplement-Supporting_tables_1-13.xlsx-Table_S10-Unnamed_5
Caption: resistance6,28, we also performed oral glucose tolerance tests (OGTT) and euglycemic hyperinsulinemic clamps (EHC) (**Supplementary Table 1**)

Genes (1727): DDX47 BCL2L1 UBE2H CSE1L USP36 RPF1 APMAP TM9SF1 NBN ATP6V1E1 PODXL2 CCT7 ST6GALNAC2 RAN TFG KMO COX6A2 PSMB5 ALDOC APOBEC3A PSMA2 WASHC2C JCAD RAB27A SNX17 SLBP NUDT5 CHSY3 SAP30 TFIP11 GLB1L3 GARNL3 EXT2 FBXO44 IL36B GHITM H3C8 MEIS1 OR5AK2 SDHAF3 RTN4 JKAMP HDAC11 ABHD16A STXBP3 ZNF689 ESYT1 SAR1A MED20 KLHL42 ARAF PSMC4 CREM OAF KCNE1 F7 ARL15 ACTN3 KIN IFI6 ANO10 MAP1LC3A HUS1 VDAC3 ITGAM SLC35D2 PKN1 TMCC3 RET C1orf159 ZNF212 ELAC1 PPM1J CCZ1B TSTD2 CDC123 COL6A2 PRICKLE3 TMEM140 HFE ACOT7 CHRM3 TRIM68 ATP5MC3 ARL10 COL3A1 ATG4A CANT1 SUSD4 NEK3 TRIM45 FADD ZSCAN5A DDIT3 TMED9 PFKL CHD1L PRPS2 STRIP1 GARIN4 KIF5B FBXW5 ATP5MG CYFIP1 ZNF653 HAO1 CCDC22 CTU1 EIF2B4 SLC71A2 MYL12B ANXA13 OPHN1 ASPN DENND2A CFAP126 INTS13 PCDH9 SORT1 IFNW1 CPSF2 SNAPC1 DCPH1 GARIN5B LPL PITRM1 CLEC4A ZFPL1 H2BC3 KDSR INTS6 ZFP91 ANKRD18B RANGAP1 SHQ1 AP2S1 EFR3A HNRNPLL PLPP4 HMG20A ATP6V0C TMEM50A UBFD1 USP5 EOLA2 FEZ2 ESS2 ATP6V1C1 SCAMP3 KRT35 WWP2 ITGAX CAP2 WSB2 MRPS28 RARRES2 BCAS3 MAD2L2 CHRM2 ZNF711 SLC35B3 SLC25A19 HSD17B1 CALCR TMEM179B DPAGT1 RRM2B FBXO33 RNPEPL1 ARF4 CLCN7 G6PD USP22 SLC22A1 USP14 H2BC9 TLR5 CISH OLFML2B SNAPC3 ESD THOC3 MAD2L1BP PUDP MEIS3 GAPT TIMM23 WASHC3 ATG9A ACO2 OTOA AHR DERL1 TUBB2A SCAF8 BUD31 GSDMD TOP2A EGLN2 PAPSS2 MACROH2A2 MAGED1 SIRPA GPX7 FUT8 IFITM2 VRK3 PHF5A NUP42 CFAP161 CNTN6 SUCLG1 PARD6G CENPI HEPH MPHOSPH6 CDCA5 NT5DC2 SLC35A2 MAGED2 FCGR2B DIPK2A TMEM229B WSCD1 NGFR BAP1 SIX5 ARHGAP11A FGR B4GALT1 EIF3I VMA22 PRC1 CLGN CLIP2 FOXJ2 TMEM102 CD58 CSTB CENPA UAP1 SLC25A33 FGL1 SAMHD1 CACFD1 SCARF2 OR6N1 H2BC15 PTPN12 MSANTD4 MRPS18A RELA WDR7 PSMD3 ITFG1 KCNMB4 LRRC8E ACLY MYOM1 SDHB UBE2QL1 SERPINF1 CYB5R4 TMED1 ANGPTL4 ANKLE2 OSTM1 TP53BP1 DRC7 MYZAP DEDD2 SPAG5 TMEM121B AEBP1 FNDC1 RSRC1 ANGPT2 MYNN MAML1 ATP5F1A RDH11 PSMC3 FNDC5 BCAP31 ABHD13 AKIP1 TMEM70 XRCC4 CTSD FAM111B CAPZB FBXL3 POLR3D PREP NCSTN ELP1 TM9SF2 ACTN4 CYB561D2 ZNF627 HAT1 TAX1BP1 GABARAPL1 EPG5 RUVBL2 SLC18A2 PTPA H2BC12 LSM5 PIGM TSN AK1 CHST15 ACSF3 LCT BORA DLD AP1B1 GPS2 MERTK BBLN ARHGAP17 CTR9 GALNT9 TPRA1 HEXB TEX30 PIGY SLC22A16 GJA1 TAF6L AP3B1 NEO1 NFKB1 CYB561A3 PCDH7 F10 ACTR10 WDR46 C9orf40 NEK2 ATP6V1H AVPR1A COPZ1 CSTF3 CKB SLC38A9 PPME1 SNX7 ATG13 AP2M1 OAS1 PRSS23 DSN1 COLGALT1 ERGIC3 PSAP TMX1 FLAD1 KPNA6 SLC27A2 IP6K3 XPR1 COMMD2 ICE1 DPYSL2 CCDC102B S100A16 RNF8 NIF3L1 RHCG YIPF3 KBTBD8 GLDN MAPK4 DLL1 ABI1 GRINA KBTBD7 PIP4K2C ZBTB22 KIR2DL5A ACY1 MC1R CTSV SLC35H1 DLX5 EIF4A3 COPB2 GAS7 UTP6 FAIM STXBP5 KREMEN2 AP4B1 ADCY6 H2BC26 PRKAB1 NCAPG CTRC DPY19L1 INTS11 DHX36 SERPINB11 GLI4 TLCD5 LHPP ZNF563 PRKCSH TAPBP GDAP2 CFI DPP9 GC ERBIN MAPK7 GNAI3 TCIRG1 BLOC1S2 TPST2 CMTR1 SNRNP40 CSF3 VWA1 L3HYPDH LRRC4C WRNIP1 DNAJB1 TANGO2 CHTF8 CNTNAP3 TMEM9B BTBD1 ZNF317 PRR13 FTL CYP21A2 TIGD2 TUFM B4GALT4 FAM50B UBALD1 SUPT6H SLC61A1 HEATR5A ARL6 SMPD2 FKBP10 KIRREL1 FBXO2 LRRC8D RRP15 MRPL19 NRIP3 PDRG1 BNIP3L ECT2 DHDH SLC26A4 GON7 UTP14C LRRC31 FGF5 NALF2 LAMA2 SRXN1 KNG1 CFHR1 TRIM11 DHRS7 NCAPG2 CEP76 COP1 TRIM14 TMEM63A ITGAV RIMBP2 TSEN15 PRSS1 GFUS MSL3 COPS7A WDCP STRIP2 CYCS MYCBP TACO1 RIC8B SLC25A17 MAPK1IP1L FADS1 CAPZA3 PAFAH2 FSTL3 RBM7 TYK2 H2BC17 SMC4 RBM23 RCCD1 MPV17 TNIP1 MRAP MBOAT4 FMO1 RABIF CASP5 HADH DPP3 PPP2CA SDF2 TIE1 LRRC73 ZNF660 GPATCH3 H3C6 ADRM1 CAMK1 YARS2 SLC12A8 AAAS RASSF2 PSMD6 PAM RWDD2B H2AZ1 UNC50 OLFM1 PALLD VCL RAB5C GAS2L3 LAMTOR3 FDX1 ABCD1 C4orf46 CIDEC BCL2A1 ZNF134 VCX CLEC4D EPS15L1 TP53I3 ACBD3 ESRRB UBE2N BAZ1B PLXDC2 SLC37A1 CDC25C ABCF1 SLC2A10 CRISPLD2 KCNK17 AFG2B PSMD10 SLC39A3 POLB POR VGLL2 TRPM4 LMAN2 BEX4 AUH NEDD9 INCENP COL5A2 UQCC1 EMC7 MED27 APC ORC5 CLEC4E PDCD10 RBX1 DHX8 NTAQ1 EML3 DPM2 CCN4 NSMAF PNLDC1 NPR1 EPSTI1 CCDC80 TREML1 PCMT1 ARK2N UHRF2 NEMP1 OTULINL OR4S1 C3orf62 POLR2K ELOF1 DNAJA1 EDARADD C8orf33 ZMYND19 PTP4A1 NAV3 PIN4 KLHL10 PAG1 RWDD4 OR8D2 STARD3NL DECR1 AKAP10 IGSF6 GNB1L PES1 ACOT12 NRBF2 CTSA RFESD METTL6 ATG5 ACOT8 PGBD5 NCLN SLC66A3 CDK16 TAP1 CHSY1 ABCF3 IFNA5 SLC25A11 ATP6V0B ZBTB17 MAPKAPK2 RAB2A PPP2R1A ZNF672 SNRPB2 PANK2 BIRC2 SDHA PPFIA3 BOLA3 UXS1 SEC24A ABCA4 RNASEK NADK ACP7 PLPPR4 BAG5 ARF1 IPO13 TSSC4 RAB5IF ISOC1 HK1 BRF2 FAM53B TAPBPL DHDDS SNAI1 CLEC3B KBTBD6 YPEL5 LRSAM1 PACC1 YIPF5 EPPK1 SYN1 POLD3 GPI INO80 PLA2G2A GSKIP HECW1 SEC31A ERCC4 BABAM2 ARL8B HLA-A TSPAN7 LACTB HMMR PHKB HSD17B6 SQSTM1 HSD17B12 ST3GAL4 INSIG1 PHACTR3 VPS8 PSMB2 VCX2 RIMKLA PRRC1 PEX11B MRPS7 HARS1 PPT2 BRAT1 CDKL1 MIPEP RTN1 BTBD8 RMDN3 LAP3 GALK1 GMPS FAM227B ABCF2 CRYZ GLB1 ATP8B3 H1-2 ATG4C EXT1 DDX18 THADA RHBDF1 PIGK OTUD5 USP32 SCPEP1 FOXM1 MED18 OPRD1 AKT1S1 PLPP1 ARL4A B3GAT3 COQ10B TTI1 CNOT8 NIFK BTG1 MND1 PGD GALNT7 FANK1 KPNA4 KCNJ3 QPCT ETF1 CSTF2T PRDX1 HLA-F ZNF136 CILP C1QC BCKDK TSHZ2 STARD5 TUSC3 GLTPD2 H2AC1 MAD2L1 SRPX NKAIN3 XPNPEP1 CRNKL1 SHC1 LOXL2 ERBB4 PIGB PDE11A NLRC4 ERMP1 DHX30 KCNA5 CDK5 PTPN13 TIPARP RAD51D SBDS AKR1A1 ASCC2 COG1 PTS TMEM45A PASD1 TOM1 FGF12 MCPH1 DDX60 PBDC1 ZNF875 HLA-B FADS2 MMP19 C19orf73 RHBDD1 MFAP3 PLXNC1 CLDND1 RFX5 LBP MGLL CDC14C DNAAF2 VN1R4 MACIR GAPDH PSMB8 PLA2G7 RNF170 SEMA3C FBLN7 ZNF512 SEMA6A TUBB4B PAIP2 NME7 GNB4 ITPRIP COX8A TRIB2 RNF25 CLPB LAMP1 BMAL2 MAP3K7 DHODH IP6K1 ALDH4A1 MKRN1 CRYGB HSPH1 IPO11 MFSD11 BECN1 KIAA0408 SYT7 PTTG1 COQ6 PSMG3 OR51E1 KIFBP UBE2M AIMP2 GSPT1 TNMD PPIC MIF MNS1 GUCA1A ZNF416 NARS1 DHRS7B TPD52L2 NCBP1 NRTN TRIM35 GNA11 LOX PRR5L BEX5 SLX9 PLEK GMPPA DHX32 CNEP1R1 IL31RA WNK3 H3C15 MARCHF3 NTN4 ALG6 CNN3 CAMTA2 IMMT LARP4B KCTD1 PPM1G ATP6V1B2 TRPV3 PCNA RBBP8 SAMD15 SRGAP3 ANAPC10 PHETA2 TWF1 SEC22A SLC35G1 SERPINA11 PI4KB RNF26 RNF14 GRID1 CIMAP1B REEP6 BCCIP COA5 ABCB8 NIPA2 LHFPL2 MS4A6E CPZ CHRNB1 IDI1 REG3G HHIPL1 TBCCD1 CENPL SCAMP2 TTF2 SMYD3 IL10RB GBA1 AP5M1 PSMD1 SELENOT HIVEP1 CUL2 YAF2 PPM1B CYBC1 PRAP1 CNOT6 DHRS11 TAF11 TGM2 MAML2 EXOSC1 OLFML3 RALY UBE3B TREM2 ADAT1 ATP6V0D1 MEN1 VIPR1 AGPAT1 GPR34 CHST3 VENTX CCNJ SLC1A3 PARL CHMP4A TEX29 RALGPS1 IGHMBP2 BLCAP APCS LYPLA2 ZNF397 HTRA1 H2AC14 WNT8B PROK1 FLRT2 UBTF FILIP1L HSD3B7 FOXRED1 SMOX OR11H12 WASHC5 P3H1 CAMSAP2 PTOV1 SLC29A1 ZBBX FAM110C PDE1A SLC30A7 IFNGR2 VMA12 ZNF571 CHD4 ZDHHC24 ORMDL2 ALLC MOSPD1 SDHD RAB1A TPI1 CCT3 SCAF1 B2M SAAL1 NOL12 RNLS ZNF610 GPAT4 MAEA DHX38 NCAPH RNASE4 PSMA3 ATP2C1 GNA12 BFAR STX3 CLCN5 PLPP6 LRRC42 PSMA6 GDI2 MED6 SGCE ZDHHC12 RNF146 POMC CRHR2 POGLUT2 VAPB WDR24 SNX25 ADPRS LPCAT1 PODN HAUS7 SEC23IP CDH24 SLC2A11 MXRA5 WASF3 PGAM1 KLHDC8B ARL11 PHOX2A YRDC RIOX2 CHMP4B WASHC4 TMEM163 CCDC93 NAP1L3 CHRNA5 PIN1 NME6 RGS4 RIN2 PLEKHG1 CXCR1 UPP2 APOBEC3B CDH11 MAP1LC3B IDH3G AP1S2 MRPS23 SAA2 TRAPPC2 TUBB3 CSF2RA PSMA5 DHRS3 PEF1 PDZD2 POU5F1B KIFAP3 TAS2R39 TDO2 TOR1A TXNDC12 ACER3 CPA1 ARMC6 HCN4 PRMT9 EI24 MMD CHST2 ATAD3A BSG LNPK LGALS9C AAGAB GBGT1 ATP10A ULK2 UBE2S USP3 ZMYM2 MAGED4B SOX9 TBK1 DOHH SDC1 FLVCR2 CD200R1 CPQ C1GALT1C1 GNGT2 SPON2 SERPINA5 ARRDC4 TINAGL1 PLPPR1 BTRC SCAI OAS3 KAT7 DBH DCAF8 SH3BP4 RNF121 FBXO7 KIF11 MOB4 JPT1 PHETA1 PASK GPR137 PIGT BCAP29 PLCE1 BAG3 SEPTIN4 ELMOD2 ARL6IP6 CPM SMAD5 ARMC9 CTSS STYXL1 HPGDS INTS14 VAMP5 ELMO2 SUCNR1 RPP40 SRFBP1 RAC1 RDH16 ZNF227 REEP1 STAMBP MCOLN1 HNRNPH2 P4HA3 DSCAML1 UBE2B TMCO1 DYNC2LI1 EIF2AK1 SMAD1 OR4D5 RNF185 IER5 PAPOLG PPP1CA VAMP7 DNAJB6 SLC25A28 FDPS WIPI2 HIVEP2 ARHGAP18 PPT1 USB1 MSRB1 TEP1 ZKSCAN5 NDC80 H2BC21 WT1 PSMD11 PIGS R3HDM1 ANKRD18A PXDC1 PSMD14 PIP4P1 MPZL1 HPX VMAC CCNB2 TUBB8 ANAPC7 PLIN3 CS TNIP2 H2AC8 MCRS1 HOXD13 PI4K2B TIGAR ZNF169 EIF4A1 ZNF280C HLA-E DNM1L ELOVL5 AASDHPPT MID1 MSH4 PSEN1 RAB9A PDCD6 NDUFS2 AP3M2 COG4 CMAS RRAS2 PRDM2 WNK1 IL1R2 TMEM198 OMG TMEM138 CHPF HARBI1 IGF2R MMRN1 CARS1 COL4A4 NSDHL MYL6 SART1 PIGF RUMY4 CRACDL ZFAND2A NTMT1 TTC9C FAM3A TRIM41 FAM124A ATG101 COX18 PBK CHMP2B OPRPN KPNA2 TMPRSS13 ACSS1 CIAO3 SELENOS CRHBP MACROH2A1 COL4A1 STAC RER1 PPP6C DPP4 HERC6 TM4SF4 ANKRD50 ADCK2 DDT LCMT1 PGAP6 ACTR1A HMGB3 ITLN1 RTCB SUSD6 TFB1M LCN12 HARS2 COMMD3 ZNF324 SLC27A4 EIF4G1 MTHFS RAB28 RBM46 MTCH2 L3MBTL1 SIRAL1 TERF2 POLR3C ABCB1 GEMIN2 NCOA5 RNF122 CCDC107 SMIM7 NDUFS8 AXIN1 MED15 GLRX2 HS6ST2 CYLD TLCD1 NLRP5 CHMP4C GTF3C3 PITPNM1 GNB1 CASP8AP2 PITPNA NKIRAS1 NRBP1 PQBP1 NUP214 SYPL1 MCM4 FBXL20 COL1A1 RB1CC1 MSX2 SLC40A1 HIF1AN PHF23 EIF2S1 TMX2 PPIA TSC22D2 TXNL4B RAB4B ZBED8L EIF2B2 JAGN1 AGPAT4 SEC13 CHST9 HIKESHI AGO2 VPS29 THEM6 CHCHD2 PCSK5 SLC11A1 MTCH1 P4HB DISC1 C8G PAQR3 ZUP1 CDK5RAP1 NFKBIB KCTD10 PCLAF DEFB125 TMEM115 CENPF SPART EIF4G2 NUDCD3 SPATS2L SDSL DEGS1 PCDHB15 CASP6 UBE2Z CCL26 RUNDC1 CRELD1 TBC1D12 TUBA1A GSDME GRM7 KLHL14 CPXM2 GINM1 DPM1 NOD1 PGBD3 KLHL12 ATP6AP1 SF3B4 GAB2 CLDN15 VCF1 CDK8 YIPF2 COL5A1 CKAP5 CHMP1A ARHGEF11 MRTFA CCT6A RFC2 WDR48 C11orf68 GMPR RHOG TAF4 MRFAP1 TMEM158 SULT2A1 RCBTB1 H2AC12 WNK2 VPS72 TM4SF1 FANCD2OS PSMB3 ERGIC2 GPM6A SLC12A4 KRT222 CLPTM1 CDK1 TUBGCP5 CDKN3 RPAP3 TMUB2 SIRT6 PHB1 CCDC71L TMEM167A ACP2 PAQR9 TEX2 COPS5 TBC1D17 BANF1 H2AZ2 GORAB HCFC1 FBXL6 USP38 CHCHD3 IL1RAPL1 NUB1 MTRF1L SASH1 ATG2A C16orf95 TMED3 GNPTG C14orf39 IL33 ISG15 OR7A5 CASK GBE1 TXNDC9 MGAT1 C1QTNF1 SLC35A4 ZFPM2 MLST8 KLHL7 SERPINB4 SACM1L ARL13B KLHL27 RACGAP1 ATP5F1B RNF40 PEA15 PPIAL4A PARD3 PLAA GLA COL1A2 PSEN2 GLUD2 CNPPD1 COPB1 NBPF1 F2RL3 FBXO30 TLR9 CD68 FCN3 ITLN2 SEC24C CFL1 COL14A1 NPM2 CNOT9 SAR1B ZSCAN9 FBN1 RTL5 C19orf47 CRTC3 CD81 VPS11 JMJD6 MAD1L1 H3-7 FETUB WFDC1 CDK4 CCRL2 ZNHIT3 SHKBP1 BIN3 SPINK1 ME1 CIAPIN1 TAX1BP3 SMURF2 FARS2 S1PR3 TPGS2 SLITRK1 CDC42BPG COASY RHOBTB2 EDF1 PRKAG1 ERG28 AP5B1 RNGTT LRP3 SERTAD3 HLA-C SALL1 ALKBH1 EVI5L GJB1 GTF2E1 DYNC1LI1 CFAP251 CCNB1 GPC1 VPS45 HAVCR2 RNASEH1 SRD5A3 TP53BP2 CUL1 PLEKHH1 SMG7 ZSWIM3 GREM1 GET3 USP7 MAP2K2 FAR2 SLCO3A1 POLR2G UBXN2B MAP7D1 DDI1 EDA CKS2 PLEKHB2 R3HCC1L ASAP2 PRKD2 ZDHHC3 PRKDC H2BC5 CELSR2 CHMP1B SLC13A1 METTL13 PTPRO YJU2 IRF2BP2 MTHFD2 KIR3DL2 ANXA6 FGF13 TNNI2 RPF2 SRPX2 UBAC2 CCDC77 GGT5 AURKC ZNF366 COPG2 NBAS RAB42 SLC25A39 VAV3 DKC1 AGFG1 NCDN SLC2A8 TK1 ASTN2 PSMD13 NUDT16L1 H2AC7 LDLRAP1 LRRC57 MR1 MPPE1 CRK TNFRSF11A C1orf216 RMP64 PGS1 FLT3 FREM1 HMOX2 NUP37 PRKD1 P2RX4 AHSA1 H3-3B SGCB AKAP14 ALG1 SRSF9 SLC30A5 CREB5 FABP5 UGT2B15 CLN6 LMBRD1 C1orf94 NT5C2 SIRT4 USP4 BTNL8 SLC2A6 SLC4A2 ATG3 NDUFAF1 CEP350 RUVBL1 TLE3 ANKRD54 CPNE4 AUP1 DOCK1 MTOR SMS FABP3 SLC17A5 FHIP1B CAPNS1 HGS TMEM184C PTGFR TMEM117 DCTN5 ZNF564 MTMR9 C8orf76 HSD17B10 AURKA APOL4 VPS25 MED8 DNAH9 SLC25A38 NOSIP MED25 RAP2C TSHZ3 CIPC GTF3C5 ATG10 MCUB CFDP1 IKBKG INO80C PIGQ CFAP53 IL18 DHX29 ANXA5 PSMC6 GALNT1 CA12 VPS26A SNRPA RAB35 SPPL2B MOB2 GOLT1B H2BC13 CENPU MPPED2 C14orf119 C12orf42 NUP98 CYB5A ERAL1 STOML3 HMGN1 CDO1 RAB32 PXK OGFRL1 EEF1E1 ATP6V1F MMP9 ASB7 CLP1 TM6SF2 PLRG1 GSTK1 HDHD5 PTPRT H2AJ NGLY1 ATP6V0A1 UBA1 ENTPD7 TAGLN2 SAMD13 FAM133A PDGFB H2AC19 DRC10 MAP9 TMEM165 UBTD1 TARS1 MYO6 EFNA4 SLC44A3 ATP6V0E1 PBX3 MFSD1 ZDHHC23 KEAP1 UST CYP7A1 NDUFB3 UNC45A GIPC1 DRG1 NFKBIL1 TBL3 XKRX TREML2 ZSCAN10 ACSL4 E2F5 PRDX5 SLPI MX1 SPAG11B H2BC14 COX10 MEPE RCAN1 TNNT1 CRIP3 ASB5 TRIP12 FAM219B
Column: NIHMS77125-supplement-Supporting_tables_1-13.xlsx-Table_S10-Unnamed_10
Caption: resistance6,28, we also performed oral glucose tolerance tests (OGTT) and euglycemic hyperinsulinemic clamps (EHC) (**Supplementary Table 1**)

Paper: PMC6140997
